Paper: PMC8298472
Source: Rummagene, which extracts columns of genes from supplementary tables. Genes are given as human symbols even where the study used another organism, and not in the table's order.

Column: 42003_2021_2356_MOESM4_ESM.xlsx-Supplementary_Data_11-Unnamed_3
Caption: UKB. This combined meta-analysis identified 22 loci associated with migraine (P < 5 × **1**)  Supplementary Data
Genes (84): ACTR10, AMBRA1, ARHGAP1, ARID4A, ARMH4, ATG13, BTBD16, C1orf122, CFDP1, CHADL, CHRM4, CHRNB1, CHST6, CIART, CKAP5, CSTPP1, DGKZ, DYRK3, ECM1, EP300, F2, FHL5, FXN, GPR26, GPRC5B, HARBI1, HEY2, HOXB1, HOXB2, HOXB3, HOXB5, HOXB6, HTRA1, IER3IP1, INPP5B, IQCK, IRAG1, JAG1, KCNK5, KIAA0586, L3MBTL2, LEPR, LRP1, LRP4, MANEAL, MAPKAPK2, MEF2D, MPPED2, MTF1, NCOA7, NGF, NOL4L, PHACTR1, PHB1, PLCE1, PLEKHA1, POLR2A, POU4F1, PRPF3, PSMA3, RANGAP1, REST, RNF213, RPRD2, SLC24A3, STAT6, SUGCT, TARS2, TGFB1, THADA, TIMM9, TJP2, TMEM170A, TMEM51, TMEM91, TRPM8, TSPAN2, UFL1, YAP1, YRDC, ZBTB4, ZC3H7B, ZCCHC14, ZNF408

Column: 42003_2021_2356_MOESM4_ESM.xlsx-Supplementary_Data_11-Unnamed_4
Caption: UKB. This combined meta-analysis identified 22 loci associated with migraine (P < 5 × **1**)  Supplementary Data
Genes (85): ACTR10, AMBRA1, ARHGAP1, ARID4A, ARMH4, ATG13, BTBD16, C1orf122, CFDP1, CHADL, CHRM4, CHRNB1, CHST6, CIART, CKAP5, CSTPP1, DGKZ, DYRK3, ECM1, EP300, F2, FHL5, FXN, GPR26, GPRC5B, HARBI1, HEY2, HOXB1, HOXB2, HOXB3, HOXB5, HOXB6, HTRA1, IER3IP1, INPP5B, IQCK, IRAG1, JAG1, KCNK5, KIAA0586, L3MBTL2, LEPR, LRP1, LRP4, MANEAL, MAPKAPK2, MEF2D, MPPED2, MRPS21, MTF1, NCOA7, NGF, NOL4L, PHACTR1, PHB1, PLCE1, PLEKHA1, POLR2A, POU4F1, PRPF3, PSMA3, RANGAP1, REST, RNF213, RPRD2, SLC24A3, STAT6, SUGCT, TARS2, TGFB1, THADA, TIMM9, TJP2, TMEM170A, TMEM51, TMEM91, TRPM8, TSPAN2, UFL1, YAP1, YRDC, ZBTB4, ZC3H7B, ZCCHC14, ZNF408
